Paper: PMC9701798
Gene lists read by software from the paper's tables and supplementary files (Rummagene). Names were converted to human gene symbols, whatever the organism studied; row order is not kept.

Column: 41419_2022_5434_MOESM1_ESM.pdf-0-Unnamed_0
Caption: to GAPDH expression. The primers used in this paper were listed in Supplemental Table **S4**  Supplemental materials
Genes (20): GPR42, GPR22, GPR4, GPR15, GPR33, GPR27, BRS3, GPR34, GPR25, GPR26, GPR3, GPR21, GPR32, GPR17, GPR18, GPR20, GPR6, GPR31, GPR12, GPR19

Column: 41419_2022_5434_MOESM1_ESM.pdf-0-Unnamed_2
Caption: to GAPDH expression. The primers used in this paper were listed in Supplemental Table **S4**  Supplemental materials
Genes (8): GPRC5C, GPRC5D, GPR179, GPRC5A, GPRC5B, GPR158, GPRC6A, GPR156

Column: 41419_2022_5434_MOESM1_ESM.pdf-1-Unnamed_0
Caption: to GAPDH expression. The primers used in this paper were listed in Supplemental Table **S4**  Supplemental materials
Genes (33): GPR146, BRS3, ADGRG1, ADGRB2, GPR6, ADGRA1, GPR32, GPR50, GPR37, CELSR1, GPR171, GPR37L1, GPR173, ADGRL4, GPR31, ADGRB3, GPRC5D, GPR75, GPR63, ADGRL3, GPR15, MAS1, P2RY10, LGR5, GPR85, ADGRL2, GPR132, GPR162, LGR4, GPR20, LGR6, ADGRG5, GPR150

Column: 41419_2022_5434_MOESM1_ESM.pdf-2-GPR68
Caption: to GAPDH expression. The primers used in this paper were listed in Supplemental Table **S4**  Supplemental materials
Genes (36): GPR22, GPR19, ADGRG6, GPR3, GPR135, GPR174, GPR153, GPRC5A, ADGRV1, GPR55, ACKR5, GPR21, ADGRE2, GPR18, ADGRG3, ADGRG4, ADGRA3, ADGRF1, GPR26, GPR25, ADGRF3, GPR156, ADGRB1, GPR161, ADGRG7, GPR17, GPR45, GPR83, GPRC5C, ADGRE1, TAAR5, GPR61, GPR27, GPR160, GPR35, GPR52

Column: 41419_2022_5434_MOESM1_ESM.pdf-3-GPR133
Caption: to GAPDH expression. The primers used in this paper were listed in Supplemental Table **S4**  Supplemental materials
Genes (31): CELSR3, GPR132, ADGRG1, CELSR2, GPR88, GPR174, GPR156, ADGRL2, GPR34, TAAR5, GPR42, GPR65, ADGRG5, ADGRF5, GPR150, MAS1L, GPR84, GPR19, GPR176, GPR75, ADGRL1, GPR183, GPR4, ADGRG2, GPR6, GPR39, ADGRF4, GPR12, ADGRE3, TAAR2, GPR87

Column: 41419_2022_5434_MOESM1_ESM.pdf-4-GPR37
Caption: to GAPDH expression. The primers used in this paper were listed in Supplemental Table **S4**  Supplemental materials
Genes (36): CELSR1, LGR4, ADGRL4, GPR161, ADGRL1, GPR153, GPRC5D, GPR55, GPR31, GPR26, ADGRB2, GPR3, GPR52, GPRC5C, ADGRE1, GPR146, ADGRF1, GPR45, ADGRB1, GPR34, GPR27, GPR160, GPR63, P2RY10, ADGRF5, GPR20, ADGRF3, GPR173, ADGRV1, GPR18, GPR183, GPR135, GPR87, ADGRE3, ADGRA2, GPR50

Column: 41419_2022_5434_MOESM1_ESM.pdf-5-GPR25
Caption: to GAPDH expression. The primers used in this paper were listed in Supplemental Table **S4**  Supplemental materials
Genes (33): GPR68, GPR4, ADGRA1, GPR84, GPR171, GPR15, ADGRL3, GPR61, GPR22, ADGRD1, GPRC5A, ADGRG2, GPRC5B, GPR32, ADGRB3, TAAR2, GPR37L1, GPR85, GPR39, CELSR3, GPR21, LGR5, GPR83, ADGRG6, GPR17, ACKR5, LGR6, ADGRE2, MAS1, GPR88, MAS1L, GPR42, GPR162

Column: 41419_2022_5434_MOESM1_ESM.pdf-6-GSE8970
Caption: to GAPDH expression. The primers used in this paper were listed in Supplemental Table **S4**  Supplemental materials
Genes (31): GPR19, GPR25, GPR37, GPR63, GPR132, GPR18, GPR20, GPR87, TAAR2, ADGRE2, ADGRL4, BRS3, P2RY10, GPR161, ADGRF1, ADGRL1, GPR17, GPR153, GPR65, GPR27, MAS1, GPR31, GPR85, GPR171, ADGRE3, ADGRE1, GPR68, GPR88, GPR12, ADGRG2, GPR6

Column: 41419_2022_5434_MOESM1_ESM.pdf-7-GPRC5C
Caption: to GAPDH expression. The primers used in this paper were listed in Supplemental Table **S4**  Supplemental materials
Genes (32): ADGRV1, GPR21, GPR42, ADGRL2, LGR4, CELSR1, ADGRG6, GPR15, GPR173, GPR183, GPR176, GPR35, GPR4, GPR135, GPR52, ACKR5, ADGRA2, ADGRB2, GPR75, GPR32, GPRC5A, GPR45, GPR22, ADGRG1, GPR3, GPRC5B, TAAR5, GPRC5D, CELSR3, ADGRB1, ADGRB3, GPR50
